Paper: PMC1557996
Gene lists read by software from the paper's tables and supplementary files (Rummagene). Names were converted to human gene symbols, whatever the organism studied; row order is not kept.

Column: gb-2006-7-4-r28-S1.xls-Cluster_A-Symbol
Caption: additional data are available with the online version of this paper. Additional data file **1**  Additional File 1Complete list of genes regulated by E2 in vitro in each of the eight gene clusters shown in Figure 1  Click here for file
Genes (327): ABAT, ABCA3, ABCC10, ACP1, ACTR3B, ADO, AHI1, AK2, AKAP13, AKAP7, ANKRD12, ANKRD6, AOPEP, AP1AR, ARHGAP26, ARHGEF9, ARMC8, ASF1A, ATF6, ATP2A2, ATP6V0A2, ATP9B, AUTS2, B3GALNT1, BAZ1A, BICD1, BICD2, BLZF1, BMP2K, BTN3A3, C10orf88, CALM1, CAMKK2, CAMSAP1, CAP2, CARD10, CASP8, CBFA2T3, CCNT2, CCPG1, CD44, CDC42EP3, CDR2, CDS1, CEBPZ, CEP43, CEP68, CHD1, CHFR, CILK1, CLCC1, CNBP, COX11, COX4I1, CSF2RB, CTBP2, CTH, CTSO, CXADR, CYP1A1, CYP1B1, CYP51A1, DBNDD2, DCTD, DDI2, DDX18, DICER1, DIXDC1, DMAC2L, DNAAF2, DNAJB9, DNAJC6, DNAJC8, DNPEP, DOCK5, DOP1A, DPH5, DTWD1, DUSP12, DUSP7, E2F5, ECHDC3, EDEM3, EDRF1, EEF1E1, EGFR, EID1, EIF1AX, EIF2S1, EIF3J, EIF3M, EIF4E, EIF5B, ELK4, ENPP1, ENPP2, ENTPD3, F7, FAM184A, FAM50B, FARP1, FASTKD2, FASTKD4, FBXO21, FCF1, FDFT1, FERMT1, FKBP14, FNDC3B, FUT4, GCFC2, GEM, GFOD1, GGA2, GLS, GMCL2, GNL2, GTPBP4, HLA-DQB1, HLA-DRB3, HNRNPDL, HS2ST1, HSPA9, IL4R, INPP5F, IPPK, ISCA1, ITGB5, ITPR1, KANK1, KDM4B, KLF11, KLF4, KLHL7, KPNA1, KPNA3, KPNB1, KRR1, LARP4B, LPIN1, LRRC8B, LSM5, MACF1, MALT1, MANEA, MAX, MBD4, MCCC2, MDH2, MED17, METAP2, MFAP3L, MICAL2, MITF, MRS2, MSX1, MTMR9, MTO1, MTR, MX2, NDST2, NETO2, NHLRC2, NLGN4X, NMT2, NOAZFP, NOL6, NOL8, NUFIP1, NUP160, OAS2, OGG1, PALM2AKAP2, PANX1, PAQR3, PARVA, PAXBP1, PAXIP1, PCLO, PDE8B, PDHB, PDLIM3, PER3, PEX1, PEX11A, PEX7, PFDN6, PHF20L1, PHLDA2, PI4KA, PLA2G12A, PLAA, PLSCR3, PNN, POGLUT1, POLR1G, POLR3F, POPDC1, PPFIA1, PPP1R7, PPP3R1, PRKAR2B, PSEN2, PSIP1, PSMD11, PTPN2, PWP1, QRSL1, RAB31, RABGGTB, RAI14, RAN, RANBP2, RAP1GAP2, RAP2C, RASAL2, RBBP5, RBL1, RBM25, RECQL, REEP1, RET, RGL1, RHOBTB3, RINT1, RMDN1, RNF138, ROCK2, RPL5, RPP25, RPS6KA5, RRN3, RRP15, RTN4, RUFY3, RUNX1T1, SART3, SAXO6, SCUBE2, SEC63, SEMA6A, SENP6, SERTAD2, SETMAR, SH2B3, SH3BP5, SH3GL3, SIDT2, SLC1A1, SLC20A1, SLC22A4, SLC22A5, SLC25A21, SLC25A24, SLC25A37, SLC35A3, SLC35D1, SLC35F2, SLC4A7, SMCO4, SMURF1, SNAPC1, SNAPC3, SOX9, SP110, SQLE, SRSF7, SRSF8, SSX2IP, STK17A, STK38L, SUN1, SUPT20H, SUZ12, SYNCRIP, TASOR2, TASP1, TBC1D22A, TCERG1, TFB2M, TGFA, TGFBRAP1, THUMPD1, THUMPD2, TMEM183A, TMEM243, TMEM260, TNIK, TNPO1, TOMM20, TPD52, TPP2, TRAF3, TRIM36, TRIM8, TTC12, TXNRD3, U2SURP, UBE2D2, UBE2G2, UBE2J1, URB1, URI1, USP14, UTP18, VEZF1, VPS13A, WNK1, WWC1, ZBTB14, ZBTB24, ZBTB35, ZC2HC1A, ZMAT3, ZNF142, ZNF174, ZNF202, ZNF207, ZNF239, ZNF26, ZNF267, ZNF34, ZNF354A, ZNF532, ZNF571, ZNF589, ZNF91

Column: gb-2006-7-4-r28-S1.xls-Cluster_B-Symbol
Genes (547): AASDHPPT, ABCE1, ABCF2, ABHD2, ACAT2, ADCY9, ADD3, ADGRL1, ADPGK, ADPRM, ADRA2A, ADSL, AGGF1, AHCTF1, AIMP2, AK2, AK3, AKAP1, AKAP11, ALG8, ALMS1, AMD1, AMFR, AMMECR1, AMPD3, ANKFY1, ANKMY1, ANKRD26, AP1G1, AP1S2, AREG, ARFGEF2, ARHGAP11A, ARIH2, ARK2N, ARL5A, ARMC1, ARTN, ASB13, ASIC1, ASMTL, ASXL1, ATAD2, ATM, ATP13A1, ATP13A3, ATP1A1, ATP2A2, ATP6V0A2, B3GNT6, BARD1, BRCA2, BRD9, BRIP1, BRIX1, BTD, BTN3A2, BUD23, BYSL, C4BPA, CA12, CALML4, CAMKK2, CAP2, CCDC47, CCNB1IP1, CCND1, CCT5, CCT6A, CDC123, CDC7, CDK12, CDV3, CELSR1, CEP68, CHSY1, CISH, CLCN2, CLCN5, CLOCK, CNTNAP2, COA4, COPS8, COQ8A, CP, CRAT, CSF2RA, CSNK2A1, CSPG5, CSTF1, CTIF, CTPS1, CUEDC1, CUL4A, CXCL10, CXCL12, CXCL3, CYCS, CYP2B6, CYP2R1, DBR1, DCBLD2, DCLRE1A, DDX10, DDX21, DDX28, DDX31, DDX3X, DDX46, DDX54, DEPTOR, DHODH, DHX29, DHX30, DIAPH1, DICER1, DIMT1, DKC1, DLAT, DLC1, DNAJA3, DNAJC10, DR1, DUT, DVL1, DYNC2H1, E2F3, EAF2, EBNA1BP2, ECPAS, EED, EEF1E1, EEF2, EGR3, EHF, EID1, EIF1, EIF1AX, EIF2B1, EIF3B, EIF3J, EIF4A1, EIF4G1, EIF5B, ELOVL2, ELOVL5, ELOVL6, ENTR1, EPS15L1, ERLIN1, EXOSC2, EXPH5, F9, FAIM, FAS, FASTKD2, FBXL4, FBXO22, FBXO42, FERMT1, FEZ1, FHL2, FKBP11, FKBPL, FLNB, FTSJ1, FUT4, FXN, GABPB2, GADD45B, GAL, GALNT4, GAR1, GATAD2A, GCN1, GCSH, GEMIN4, GEMIN6, GJC1, GLS2, GP1BB, GPATCH1, GPX3, GRB2, GREB1, GRPEL1, GSE1, GTF2A1, GTF2F2, GTF3C4, GTPBP4, GTPBP8, HAUS3, HDHD5, HERC5, HEY2, HIRA, HLA-DRB1, HLA-DRB3, HMGB1, HNRNPA1, HNRNPAB, HNRNPD, HOXA7, HPRT1, HPS4, HSPA13, HSPA5, HSPB8, ICA1, IFRD1, IGF1R, IGFBP4, IL17RB, IMP3, IPO5, IPO7, IPO8, IQCB1, IRS1, ISCA1, ITGA6, ITPK1, ITPKC, JADE2, KARS1, KCNJ2, KCNK5, KCTD20, KDELR3, KIAA0040, KIAA0930, KLF10, KLF12, L2HGDH, LEF1, LGMN, LHX6, LIAS, LIMD1, LMAN1, LRFN4, LRIG1, LRP8, LRPPRC, LRRFIP1, LRRFIP2, LRRN3, LYPLA1, MACF1, MANF, MAX, MBNL1, MBTPS2, MCM4, MDN1, MED13L, MED27, METTL1, METTL13, MGAT2, MICB, MLH3, MOCOS, MORC2, MPHOSPH9, MPPED2, MRM2, MRPL39, MRPS2, MRPS27, MRTO4, MTCL2, MTCP1, MTDH, MTMR4, MTPAP, MXI1, MYB, MYBBP1A, MYBL1, MYC, MYOF, NADSYN1, NASP, NBL1, NCKAP1, NDE1, NDUFAF4, NHERF1, NIBAN1, NIP7, NKRF, NMD3, NMT1, NOC3L, NOD2, NOL7, NOLC1, NOP16, NOTCH1, NPAT, NPC1, NPM3, NPY1R, NR2C1, NRIP1, NSD2, NUBPL, NUDT21, NUP205, NUP210, NUS1, NXT1, ODC1, OLFM1, OXR1, PABPC4, PADI3, PAK1IP1, PAPOLA, PARL, PAXBP1, PDCD11, PDIA6, PDLIM3, PDSS1, PDXK, PEG10, PEX26, PFAS, PFDN2, PFKFB3, PGR, PHB1, PHTF2, PIGL, PKNOX1, PLAAT1, PLCL1, PLEKHB2, PLK4, PLOD2, PLPBP, PMAIP1, PMPCA, PODXL, POGK, POLE3, POLG2, POLQ, POLR1C, POLR2D, POLR3D, PPAN, PPAT, PPIF, PPP1R9A, PPRC1, PRDM5, PRKDC, PRKX, PRSS23, PSMD12, PTCD2, PTGER3, PTGES, PUM3, PUS1, PUS3, PWP1, PWP2, PYCR3, QTRT2, RAB27A, RAB2A, RABEP1, RABEPK, RABGGTB, RAD1, RAPGEFL1, RARA, RASGRP1, RB1, RCL1, RFC3, RGS7, RHEB, RHOBTB3, RLN2, RNASEH1, RNGTT, RPA1, RPL13, RPL17, RPL18, RPL37A, RPP40, RPRD1A, RPS14, RPS15, RPS2, RPS21, RRP12, RRP1B, RRP8, RRS1, RUNX1, SART3, SCARB1, SCLY, SDF2L1, SEC61A1, SEC63, SEH1L, SEMA3C, SEPHS1, SERBP1, SET, SETD4, SF3B5, SFSWAP, SGK3, SHCBP1, SIAH2, SKIC8, SLC16A6, SLC1A4, SLC25A12, SLC25A15, SLC25A17, SLC25A37, SLC26A2, SLC2A1, SLC39A14, SLC39A8, SLC39A9, SLC7A1, SLC7A11, SLC7A5, SMARCA1, SNAPC4, SNRPA, SNRPD1, SNX24, SPRR3, SPTBN1, SQLE, SRSF1, SRSF2, SRSF7, SRSF8, SSX2IP, ST6GAL1, STARD13, STC1, STC2, STK26, STS, SUGP2, SULF1, SUZ12, SVIL, SYNE2, SYNE3, TAF4B, TBCE, TEAD4, TENT4A, TEX10, TEX14, TEX2, TFAM, TFDP1, TFF1, TFG, TFRC, THBS1, THRB, TIAM1, TIPARP, TLCD3A, TLR5, TMCO6, TMED5, TMEM47, TMEM97, TMPRSS11D, TMPRSS3, TNFRSF6B, TNFSF15, TNIK, TNPO1, TOMM20, TOMM70, TOP2A, TPBG, TPD52L1, TPR, TRAF3IP2, TRMT5, TSKU, TTBK2, TTF1, TTI1, TWF1, TWNK, TXLNG, TXNL4B, UBE4B, UCHL5, UCK2, UGCG, UMPS, UNG, URB2, URI1, UROD, USP1, USP10, USP7, UTP14A, VDR, WDHD1, WDR12, WDR3, WDR77, WNT5A, XBP1, XPO6, XPOT, YARS1, YBX3, YY1, ZBED4, ZBTB43, ZBTB44, ZCCHC4, ZFR, ZNF142, ZNF232, ZNF331, ZNF473, ZNF551, ZNF589, ZNF607, ZPR1

Column: gb-2006-7-4-r28-S1.xls-Cluster_C-Symbol
Genes (269): AATF, ABCB6, ABCF1, AHCY, AK2, ALDOC, ANAPC1, ANAPC5, ANGEL1, APLP2, ASNS, ASTN2, ATF5, AURKA, AURKB, BCS1L, BIN3, BMS1, BOP1, BRCA1, BRCA2, BUB1, BUB1B, BUB3, C11orf24, CAD, CCDC85B, CCHCR1, CCL3, CCNA2, CCT7, CD44, CDC27, CDC6, CDCA4, CDCA8, CDK4, CDK5RAP2, CHEK1, CHPT1, CISD1, CKAP5, CLN6, COLGALT1, CSNK2A1, CSTF2, CTSD, DAXX, DCAF7, DCLRE1B, DCTPP1, DDX11, DDX39A, DDX56, DEPDC1, DNAJA1, DNPH1, DOCK9, DPH2, DUT, EGLN2, EIF3B, EIF3C, ELAC2, ELOVL2, EMC1, EPRS1, EPS15L1, EWSR1, EXOSC5, EZR, FAM216A, FANCA, FANCG, FARSA, FASTKD4, FBL, FEN1, FKBP4, FLAD1, G3BP1, G3BP2, GADD45B, GART, GLA, GPM6B, GRK6, GTF3C5, GTSE1, H2AZ1, H3-3B, H4C3, HEMK1, HMBS, HMGA1, HSPA1A, HSPA4L, HSPD1, HYPK, IARS1, IFRD2, IGFBP5, IL6ST, ILF2, IMPA2, IMPDH2, IPO4, IRAK1, ISCA1, ITPR3, JAG2, KARS1, KATNB1, KCNK15, KHK, KIF14, KIF22, KIF2C, KNTC1, KPNA2, KPNB1, LARGE1, LGALS1, LSM7, MAGEA1, MAGEB3, MBD4, MCM10, MCM3, MCM3AP, MCM4, MCM6, MCM7, MED13L, MED22, MEN1, METTL4, MFN2, MICB, MIS18BP1, MKI67, MMS19, MRPL17, MRPL24, MRPL3, MRPS12, MSH5, MTF1, MTHFD2, NME1, NME2, NMU, NOAZFP, NOLC1, NOP56, NPRL3, NRF1, NUCLEOLIN, NUFIP1, NUP188, NUP210, NUP50, NUP93, OLFM1, PAICS, PARP1, PARP3, PEMT, PES1, PFKP, PKNOX1, PLCE1, PLCH1, PLK4, PLOD3, POLD2, POLE2, POLR3K, PRDX6, PRMT5, PRPF4, PRPF40A, PRR3, PSMC3IP, PSMG1, PTBP1, PTGER4, PTPN11, PYCR1, RAD51C, RAD51D, RAE1, RBBP8, RBM25, RBMX, RCC1, REPIN1, RFC2, RFC3, RIC8B, RNF41, RPL13, RPL13A, RPL18A, RPL29, RPLP0, RPS19, RPS28, RRP1, RUFY3, RUVBL1, SENP3, SERPINA3, SFSWAP, SHMT2, SKP2, SLC10A3, SLC19A1, SLC1A5, SLC25A10, SLC29A1, SLC37A4, SLC39A4, SMG5, SMPDL3B, SNRPA1, SNX5, SORBS2, SORD, SRPK1, SRRT, SRSF1, SRSF10, SRSF7, SSR4, SUGP2, SULT1A3, SYNCRIP, TCF3, TCOF1, TDP1, TGIF2, THOC5, TMEM97, TMX2, TNPO2, TOP3A, TPX2, TRAPPC4, TREX2, TRIM48, TRIP13, TYMS, UBAP2L, UBE4B, USP10, UTP20, VARS2, VDAC3, WBP11, WDHD1, WDR4, WDR46, WRAP73, WSB1, YBX1, YME1L1, YY1, ZNF592

Column: gb-2006-7-4-r28-S1.xls-Cluster_D-Symbol
Genes (302): AARS1, ABHD2, ACSM3, ACTN3, ADA, ADAM22, ALPG, AMH, ANGPT2, ANKRD26, APC, APCS, APOA4, APOE, AQP4, ARHGAP19, ARID5A, ARMC6, ASCL1, ASH2L, ATAD3A, ATF4, ATP5MC1, AURKA, AZGP1, B4GALT2, BCAN, BFSP2, BGN, BTN3A3, CAMK1, CANX, CCHCR1, CCT4, CD44, CD70, CDC20, CDC25A, CDC25C, CDC45, CDCA3, CDK2, CDK5R1, CDT1, CENPM, CENPN, CFD, CHAF1A, CHAF1B, CHEK2, CHRM4, CHRNA10, CIT, CKS1B, CNOT4, CNTN6, COL16A1, COL5A1, CORO1C, CSF2, CSHL1, CSNK1G1, CXCR5, DDX11, DHRS2, DNAJC4, DNAJC9, DNMT1, DNPH1, DOK1, DRD2, E2F1, EDNRA, EIF3C, ELSPBP1, EPO, ESPL1, ESR1, ESR2, ESS2, ETNK2, EXO1, FABP3, FAM120C, FAM174C, FANCA, FBXO31, FCGR3A, FCHO1, FCMR, FGF23, FGF9, FOXM1, FUT3, GABPB2, GAS6, GATA2, GATA4, GDPD2, GIMAP5, GINS2, GJE1, GNG11, GOLM1, GPR183, GPSM2, GPT, GRIK4, GRWD1, GTF2IRD2, H2AC4, H2AZ1, H2BC15, H3-3B, HADH, HLA-DRB3, HMCES, HMGB1, HMGB2, HOXC5, HPN, HSD11B1, HSPA9, HTT, IL19, IL5RA, INVS, ITGA2B, ITPK1, KAT2A, KCNJ14, KDM4B, KIAA0586, KIF15, KIF2C, KIFC1, KLHL1, KLK10, KLK11, KMT2A, KYAT1, L3MBTL1, LAGE3, LCK, LDHB, LDHC, LIG1, LIMK1, LMNB2, LRRTM2, LSS, LTK, MAPT, MAST2, MCAM, MCM2, MEF2B, MET, MFAP2, MIF, MIS18A, MKI67, MS4A2, MSMB, MST1R, MTAP, MTHFD1, MYBL2, MYO19, NASP, NBL1, NCAPH, NDC80, NECAB2, NEK2, NHP2, NKX2-1, NOP56, NPM1, NPY, NRTN, NSD2, NUDT1, NUDT21, NUSAP1, OIP5, OMD, OR1G1, ORC1, PAK1, PAPPA2, PARP3, PBK, PCDHGB6, PCLAF, PDE4DIP, PDX1, PDZK1, PFKFB2, PHF7, PHGDH, PIK3CD, PLA2G7, POLA2, POLD1, POLE, POU5F1, PRC1, PRDX4, PRIM1, PSAT1, PSMC3IP, PSMD2, PTGES, PTGS1, PVR, QTRT1, RAD51, RANBP1, RBMY1A1, RCC1, RCN3, RECQL5, REEP4, RELN, REM1, RGS5, RNASEH2A, RNF216, RNPS1, RPL12, RPL13, RPL18A, RPL3, RPL39L, RPL8, RPLP0, RPS14, RPS16, RPS2, RPS5, RRM2, RUVBL2, S100A9, S100G, SDS, SEMA6B, SERPINA5, SHMT2, SLC15A2, SLC16A1, SLC22A7, SLC25A5, SLC25A6, SLC29A1, SLC43A3, SMARCA4, SMARCC1, SMC4, SNRNP200, SNRPC, SORD, SPAG5, SPARC, SPATA1, SPINK4, SRRT, SSRP1, ST3GAL6, STAR, STEAP4, STMN1, STOML2, TACC3, TBC1D8, TFR2, THG1L, TIMELESS, TK1, TMPO, TNFRSF10B, TNPO2, TNS1, TOP2A, TP63, TP73, TPM2, TRAP1, TRIM10, TSKS, UGT2B15, ULBP1, UNC13A, USP22, USP29, VARS2, VKORC1, WT1, XPNPEP2, XRCC3, YBX1, ZCCHC4

Column: gb-2006-7-4-r28-S1.xls-Cluster_E-Symbol
Genes (322): ACHE, ADAM28, ADARB2, ADCY9, ADD2, AFDN, AGFG2, AGXT, AKAP13, ALB, ALDH1A2, ALX3, AMPD3, ANKRD2, APOC1, ARHGAP26, ARHGAP33, ASIC4, ATN1, ATP2B3, ATXN2L, AVP, AZU1, BAIAP3, BARX1, BIN1, BRD7, BTG2, C1QB, CABIN1, CABP1, CACNA1C, CACNA1G, CALM3, CAMK2B, CASP5, CCDC85B, CCL14, CCND2, CCRL2, CD79A, CD79B, CDAN1, CDC42EP4, CDH4, CDKN1C, CELA3B, CELF3, CHD4, CHRNE, CLDN5, CLK3, COL1A1, COL5A3, COL9A3, COLEC10, COPE, CRH, CRHR1, CROCC, CRTC1, CRYBA1, CRYGC, CSNK1G1, CSPG4, CTAG2, CTSG, CXCR3, DBP, DDIT3, DDX4, DENND2A, DIO2, DLK2, DMPK, DRD4, DUX1, DYRK1B, ECE2, ECM1, EFNA3, EGFL7, EIF3C, EMILIN1, EML2, EVL, EXOC7, F10, FAM107A, FAM3A, FBXO24, FCN3, FKBP8, FLNC, FN3K, FOXA2, FOXP3, FXR1, FXYD2, GABRE, GATA2, GBX1, GFER, GJA8, GKN1, GLI2, GMPPA, GNAO1, GNG7, GPR25, GPRIN2, GRAP, GRAP2, GRM1, GUCA1B, GUCA2A, HBG1, HCK, HEXA, HEYL, HFE, HIC1, HIC2, HNF4A, HNMT, HOXD3, HPCAL4, HRH3, HS3ST1, ICAM1, IFI30, IGF2, IGFALS, IL13, IL17RC, IL18BP, IL1RAPL1, IL1RN, IL22RA1, IL9R, INHBA, ITCH, ITGA5, ITGAL, JRK, KCNE1, KCNG1, KCNH2, KCNIP2, KIFC3, KIR3DL2, KLF12, KLK10, KNG1, L3MBTL1, LCN1, LHX1, LILRA5, LIMK1, LOXL2, LRRC3, LTB4R2, MAGEA10, MAP2K5, MAP3K10, MAPK4, MARK4, MEF2D, MIA, MLLT1, MMP11, MMP19, MOSPD3, MRPL2, MSI1, MUC3B, MUC5AC, MYCN, MYH14, MYO5C, N4BP2L1, NCF4, NENF, NEURL1, NEUROG1, NFATC1, NKX2-5, NKX2-8, NLGN3, NOS2, NOS3, NOX1, NPC1L1, NPHP4, NPPA, NR1D1, NRP2, NRXN1, NRXN2, OASL, OPN1MW, OPRM1, P4HA1, PBOV1, PBX2, PCDH1, PCDHGC3, PCYT1B, PDCD1, PDPN, PICK1, PITX3, PLD2, PLEKHA4, PLEKHB1, PLEKHG3, PLEKHO1, PLLP, PMEL, PNOC, PNPLA2, POU5F1, PPIL2, PPP2CB, PRDM11, PRDM8, PRSS2, PRSS3, PRX, PTGDR, PTGIR, PTMS, PTOV1, PTPRCAP, RAB11B, RABEP2, RANBP1, RAX, RBBP9, RBFOX2, RDH16, REEP2, RETN, RGS11, RGS6, RIN3, RNASET2, ROBO4, RPL13A, RRAD, RUBCNL, RUNX1T1, S1PR2, SAR1A, SEMA4C, SEMA6B, SH3BP1, SHH, SHISAL1, SIGLEC8, SLC13A2, SLC1A3, SLC1A7, SLC22A8, SLC26A1, SLC34A1, SLC7A1, SLIT3, SMAD9, SMARCC2, SMARCD3, SMG6, SMPD2, SNRPG, SOCS3, SOX13, SPANXB1, SRPK2, SSTR3, STMN2, SYT12, TBCD, TBX6, TCF3, TEX11, TFE3, TFEB, TFR2, THEMIS2, TIMM50, TIMP4, TLE3, TMEM59L, TNFRSF25, TNK2, TNPO3, TNS1, TNXB, TP53, TPSAB1, TPSB2, TPSD1, TRIM24, TRIM3, TSC22D3, TSPY1, TXNDC5, UBE2I, VAMP2, VCY, VIPR2, VRK3, WDTC1, WNT6, YBX3, ZAP70, ZBP1, ZG16, ZNF335, ZNF358, ZNF384, ZNF638

Column: gb-2006-7-4-r28-S1.xls-Cluster_F-Symbol
Genes (247): ABCD1, ABCG1, ACAA2, ACHE, ACTR10, ADAM17, AGRN, AKAP13, AKR1B10, ANKMY2, ANXA11, ANXA5, AOX1, AP1G1, APOD, ARID5B, ARL4A, ATN1, ATP10A, ATP5F1E, ATP5MG, ATP5MJ, ATP6V0A4, B4GALT4, BAMBI, BCAM, BCAR3, BCL3, BIK, BLNK, BMP7, BTG2, CA5B, CALML5, CAMK2A, CAPN10, CAPN9, CAPZA1, CASKIN2, CASP9, CATSPERB, CCNG2, CD226, CD99, CDK2AP1, CDR2L, CFAP410, CHD3, CITED2, CLC, CLEC16A, CLTA, CNP, COL9A2, COMMD3, CORO1A, COX6A1, COX7A2, COX7C, COXFA4, CSNK1A1, CTDSP1, CTSK, CYTH1, DDIT4, DEPP1, DKK1, DMPK, DYNLL1, DYRK1B, EFHD1, EGR2, ELF3, ENTPD2, EPS8L1, F8A1, FAM13A, FGF13, FKBP9, FLOT1, GAS2L1, GATA3, GCNT1, GIPC1, GMEB2, GNAO1, GNAS, GNG13, GNG5, GRB7, GSTT1, GTF2IRD1, GUSB, H2BC5, H3C10, HBP1, HES1, HILPDA, HNF1B, HOXB7, HSD17B4, HTN1, IFIT1, IL1R1, IQCE, IRF2, ITGA3, KATNIP, KCNJ3, LIMK2, LITAF, LMBR1L, LMNA, LMO7, LRRC15, LSM1, LTA4H, MAOA, MAP2, MARCKS, MB, MEA1, MKNK2, MMP15, MPHOSPH6, MYH14, MYH15, MYL5, N4BP2L1, NDRG4, NDUFB1, NDUFB3, NDUFC1, NOP53, NOTCH3, NUDT2, NUDT4, PCDH9, PDE9A, PDLIM7, PHF1, PHF8, PIAS3, PIGP, PIK3R3, PIN4, PINK1, PLAU, PLCH1, PLEKHF2, PLN, PNRC1, POLB, POMP, PPDPF, PPFIBP2, PPM1A, PPP1R11, PPP1R13B, PPP2R2D, PPP6C, PSCA, PSD3, PTPN12, PTPN9, QKI, RAB20, RAB26, RAB9A, RAD51D, RAPGEF2, RBM6, RERE, RGP1, RIPK4, RNF103, RNH1, RPA4, RPRD2, RPRM, RXRA, S100A11, S100A14, SCN1B, SF3A2, SH3BP4, SHB, SHC2, SIPA1L3, SLC4A3, SLC66A2, SMAD9, SMARCD1, SNX27, SNX3, SOCS2, SOX13, SPDEF, SPTAN1, SREBF1, SRSF9, SSBP3, SSH3, ST8SIA4, STAU1, SUOX, SUPT7L, SUSD6, TAB2, TAF10, TBC1D13, TBX2, TCF7L2, TDRD7, TGFB3, TGFBR2, TIMP3, TLE1, TMEM258, TNFAIP1, TNK1, TPM2, TPP1, TPT1, TRIB2, TSC22D3, TSPAN14, TTC9, TXNL1, UBE2A, UGT1A10, UGT1A6, USP31, VAMP2, VAT1, WDTC1, WWOX, XAB2, YWHAE, ZDHHC3, ZDHHC7, ZHX2, ZMYND8, ZNF443, ZNF467, ZNF580, ZYX

Column: gb-2006-7-4-r28-S1.xls-Cluster_G-Symbol
Genes (132): ABCG1, ACSL3, ACTB, ACTR3, ANXA2, ARHGAP29, ARHGEF3, ATP6V1E1, BASP1, BBOX1, BCL7A, BMAL1, BTN2A1, CAB39, CAP1, CD24, CD55, CDS2, CERK, CHST1, CIRBP, CMTM6, CREG1, CSGALNACT1, CTNNA1, CTNNB1, CTNND1, CTNND2, CUL3, DAZAP2, DGKD, DHRS3, EDEM1, ELF5, EMP1, ENC1, ENPP1, ENTPD1, EPN3, EPS8L1, ETFA, ETV5, FERMT2, FEZ2, FRAT1, GLT8D1, GPRC5A, H2AC6, H2BC21, HEY1, HK2, IFI6, IGFBP3, IQGAP1, KDM5B, KIAA0513, KLHDC2, KMO, KYNU, LIMA1, LMBRD1, LPIN1, LTBP1, LTF, LUZP1, MAF, MAGED1, MAP2K4, MARCKS, MCCC1, MEF2A, MKNK1, MKRN1, MLLT3, MORF4L1, MVB12B, N4BP2L1, NDRG1, NEDD4L, NFIB, NUAK1, OSBPL2, PDGFC, PIK3C2B, PINK1, PLK2, PLS1, PPL, PRKCH, PTPRF, PXDN, PXN, RAB11A, RAB15, RAB26, RBM5, RIOK3, RND3, RRAGA, SCCPDH, SGSM2, SLC12A2, SLC25A16, SLC2A10, SMAD3, SNN, SOX9, SPSB3, SRSF6, STAU2, SYNPO, TACC2, TBC1D8, TCF7L2, TFG, TFPI, TGFBI, TIMP2, TRAM1, TRAM2, UPK1A, VGLL4, VPS26A, VPS35, VTCN1, WBP1L, WDR26, XPA, YPEL5, ZFAND5, ZNF211, ZNF223

Column: gb-2006-7-4-r28-S1.xls-Cluster_H-Symbol
Genes (411): ABCA5, ABCC3, ABCC5, ACBD3, ACKR3, ACOX1, ACSL1, ACSL3, ACTB, ACTR3, ADAM10, ADD1, ADGRG6, AHR, ALAD, ALCAM, ALDH3B2, ALDH7A1, AMACR, AMOTL2, ANK3, ANXA11, ANXA3, ANXA4, APPBP2, APPL2, ARCN1, ARHGAP12, ARHGAP8, ARHGDIB, ARID1A, ARL1, ARNT2, ARPC3, ASAH1, ASB9, ATG14, ATP11B, ATP1B1, ATP2B1, ATP5MG, ATP6V0E2, ATP6V1A, ATP6V1D, ATP6V1H, ATP8A1, ATP8A2, ATP9A, ATXN1, B2M, BACH1, BAZ2B, BBOF1, BCAS2, BCL10, BDH2, BEX3, BIRC2, BMP7, BPTF, BTG1, CACNA1D, CALR, CAMK2B, CANT1, CAPN2, CARMIL1, CAST, CBFA2T2, CCDC90B, CCPG1, CD164, CD24, CD59, CD9, CDC14B, CDC42SE1, CEACAM6, CEBPD, CEP15, CHST15, CIAO1, CKAP4, CLCN3, CLIP1, CLMN, CLN5, COPB1, COPB2, CORO1B, CPEB3, CREM, CRNKL1, CRTC3, CRY1, CSRNP2, CUL5, CYFIP1, CYFIP2, DAZAP2, DBI, DIP2C, DLG1, DPP8, DST, DSTN, DUS4L, DUSP1, DYNC1I2, DYNC2LI1, DYNLT3, DZANK1, EAPP, EFCAB14, EFEMP1, EFHC1, EFNA1, EFNB2, EGLN3, ELF3, ENTPD4, EPAS1, EPB41L4B, ERBB2, ERBB3, ETAA1, EXOC7, EXT1, FBXO38, FBXW2, FGF12, FGFR2, FKBP15, FN1, FUCA1, GABARAPL1, GALNT1, GALNT10, GARRE1, GATA3, GBP2, GCC2, GGPS1, GM2A, GMFB, GNAI3, GNS, GOLGA1, GOLGA3, GOLGA5, GOLGB1, GORASP1, GPATCH2, GPR21, GPRC5A, GSTA4, GTF2B, GULP1, GYG1, H3-3A, H3C10, HACD1, HADHB, HEBP2, HIVEP1, HNRNPH1, HSBP1, IDH1, IFT88, IKBKB, IL11, INHBB, INSIG2, IRX4, ITFG1, ITM2B, ITSN2, KAT2B, KCTD13, KLF5, KLHL2, KRT7, KYAT3, L1CAM, LAMC1, LAMP1, LAMTOR3, LANCL1, LEPR, LEPROT, LGALS3, LGALS8, LIMK2, LIPA, LRP10, LRRC1, LSM14A, LYPD3, MAGED2, MAN1A2, MAN1C1, MANSC1, MAP1LC3B, MBNL2, MEAK7, MED23, MEF2A, MEGF9, MEIS2, MFAP3L, MLPH, MMADHC, MMUT, MOB4, MTMR9, MYCBP2, MYO18A, MYO6, NAMPT, NBEA, NBR1, NCK2, NCOA1, NCOA2, NCOA3, NCOR1, NDFIP1, NDRG3, NEBL, NEK1, NFU1, NQO1, NR2F2, NR3C1, NR4A2, NRGN, NSF, NUCB2, OAT, OPN3, OPTN, OSTM1, PAFAH1B1, PAIP1, PBLD, PBX1, PCDHAC2, PCTP, PDLIM5, PEX11B, PEX3, PGM3, PGRMC2, PHF11, PIGA, PIGB, PIGF, PITPNA, PJA1, PLCB1, PLEKHF1, PMP22, PPIC, PPP1CB, PPP1R12A, PPP1R2, PPP1R3D, PPP2CB, PPP2R3A, PPP3CA, PPT1, PRDX6, PRKACB, PRKCA, PSMD5, PSME4, PTK6, PTPRE, PTS, QKI, RAB11A, RAB14, RAB15, RAB1A, RAB22A, RAB2A, RAB3GAP2, RAB5A, RAB6A, RABEP2, RABGEF1, RAC1, RALGAPA1, RAPGEF2, RASA1, RBMS1, RCAN1, RDH14, RELB, RHOV, RIN2, RNF111, RNF2, RRAS2, RREB1, RTN4, RUBCN, RWDD2A, S100A10, S100A8, SAMD4A, SAT1, SATB2, SCD, SCP2, SCYL3, SDCBP, SEC22B, SEC23A, SEC31A, SEPTIN7, SH3BGRL, SHTN1, SLC16A2, SLC25A16, SLC35A1, SLC35D2, SLC4A1AP, SLC67A1, SMAD3, SMAP1, SMARCE1, SMPDL3A, SNAI2, SNAP23, SNX4, SORL1, SOX11, SOX4, SP110, SPAG8, SPIN2A, SQOR, SRI, SRP14, SSBP2, ST6GALNAC5, STAM2, STAT1, STIP1, STX12, SULT2B1, SYNRG, TACC1, TACC2, TAF6L, TAOK3, TAS2R14, TAX1BP1, TAX1BP3, TBC1D2, TECPR2, TFAP2A, TFDP1, TIA1, TJP2, TM9SF3, TMA7, TMEM59, TMSB10, TMSB4X, TNFRSF21, TNKS2, TNS3, TOB1, TPM1, TPT1, TRIB1, TRIM24, TRIP4, TRMT1L, TSC22D1, TSGA10, TUBA1A, UBE2J1, USP33, VAMP4, VIPR1, VPS13B, VPS13C, VPS54, WASHC3, WBP4, WIPF2, WSB1, WSB2, WWOX, ZBTB1, ZFYVE16, ZMYM4, ZNF14, ZNF140, ZNF226, ZNF24, ZNF268, ZNF277, ZNF350, ZNF365, ZNF451, ZNF75D, ZSCAN32
